Paper: PMC6580552
Gene lists read by software from the paper's tables and supplementary files (Rummagene). Names were converted to human gene symbols, whatever the organism studied; row order is not kept.

Column: 12885_2019_Article_5804.nxml--Unnamed_3
Caption: type. The metabolic signature of liver cancer (MSL) for these RTK inhibtors consisted of **2**  components of Metabolic signatures for liver- and pancreatic cancer cell lines. The spearman corrections were generated between simulated values of components in the model MCPM and IC50 values of RTK inhibitor treatments on corresponding both cancer cell lines. The Benferroni correction was appliedComponentsPDHA1CYB5RLHNMTACOX1TATENTPD5NMNAT2PCCANAT8LNAD+H+Ferrocytochrome b5
Genes (9): PCCA, ENTPD5, TAT, HNMT, PDHA1, ASPNAT, CYB5R5, ACOX1, NMNAT2
